Source: Rummagene, which extracts columns of genes from supplementary tables. Genes are given as human symbols even where the study used another organism, and not in the table's order.

Genes (15): CCL11 CCL23 CCL25 CCL4 CCL8 CD40 CD5 CXCL6 CXCL8 CXCL9 IL18 IL18R1 MMP10 TNFSF10 TNFSF12
Column: jop-165-e65.nxml-Table_4-Protein; jop-165-e65.nxml-Table_5-Protein

Genes (8): CCL11 CCL23 CCL25 CCL4 CCL8 CD40 CXCL9 IL18
Column: jop-165-e65.nxml-Table_6-LDH

Genes (12): CCL11 CCL23 CCL25 CD5 CXCL6 CXCL8 CXCL9 IL18 IL18R1 MMP10 TNFSF10 TNFSF12
Column: jop-165-e65.nxml-Table_6-Unnamed_6

Genes (12): CCL11 CCL7 CD5 CDCP1 CX3CL1 CXCL8 HGF IL18 KITLG LIFR MMP10 TNFRSF9
Column: jop-165-e65.nxml-Table_8-Gene

Genes (32): ADA ARTN AXIN1 CASP8 CCL11 CCL19 CCL20 CCL23 CCL25 CCL28 CCL3 CCL4 CD244 CD40 CD5 CD6 CDCP1 CSF1 CST5 CX3CL1 CXCL1 CXCL10 CXCL11 CXCL5 CXCL6 CXCL9 DNER FGF19 FGF21 FGF23 FGF5 S100A12
Column: jop-165-e65-s001.pdf-2-Gene

Genes (34): CCL2 CCL7 CD274 CXCL8 GDNF HGF IL10 IL10RA IL10RB IL12B IL13 IL15RA IL17A IL17C IL18 IL18R1 IL2 IL20 IL20RA IL22RA1 IL24 IL2RB IL33 IL4 IL5 IL6 IL7 KITLG LIF MMP1 MMP10 NRTN OSM TNFRSF11B
Column: jop-165-e65-s001.pdf-108-Flt3L

Genes (11): LTA SLAMF1 SULT1A1 TNF TNFRSF9 TNFSF10 TNFSF11 TNFSF12 TNFSF14 TSLP VEGFA
Column: jop-165-e65-s001.pdf-232-SIRT2

Genes (33): ADA ARTN AXIN1 BDNF CASP8 CCL11 CCL19 CCL20 CCL23 CCL25 CCL28 CCL3 CCL4 CD244 CD40 CD5 CD6 CDCP1 CSF1 CST5 CX3CL1 CXCL1 CXCL10 CXCL11 CXCL5 CXCL6 CXCL9 DNER FGF19 FGF21 FGF23 FGF5 S100A12
Column: jop-165-e65-s001.pdf-275-Unnamed_0

Genes (31): CCL2 CCL7 CXCL8 HGF IL10 IL10RA IL10RB IL12B IL13 IL15RA IL17A IL17C IL18 IL18R1 IL2 IL20 IL20RA IL22RA1 IL24 IL2RB IL33 IL4 IL5 IL6 IL7 LIF MMP1 MMP10 NRTN OSM TNFRSF11B
Column: jop-165-e65-s001.pdf-276-Unnamed_0

Genes (12): LTA SIRT2 SLAMF1 SULT1A1 TNF TNFRSF9 TNFSF10 TNFSF11 TNFSF12 TNFSF14 TSLP VEGFA
Column: jop-165-e65-s001.pdf-277-SCF

Genes (18): ADA ARTN AXIN1 BDNF CASP8 CCL11 CCL19 CCL20 CCL23 CCL25 CCL28 CCL3 CCL4 CD244 CD40 CD5 CD6 CDCP1
Column: jop-165-e65-s001.pdf-278-Gene

Genes (38): CST5 CX3CL1 CXCL1 CXCL10 CXCL11 CXCL5 CXCL6 CXCL8 CXCL9 DNER FGF19 FGF21 FGF23 FGF5 GDNF HGF IL10 IL10RA IL10RB IL12B IL13 IL15RA IL17A IL17C IL18 IL18R1 IL2 IL20 IL20RA IL22RA1 IL24 IL2RB IL33 IL4 IL5 IL6 IL7 LIF
Column: jop-165-e65-s001.pdf-279-CSF1

Genes (18): CCL2 CCL7 CD274 KITLG LTA MMP1 MMP10 NRTN OSM SIRT2 SLAMF1 SULT1A1 TNF TNFRSF11B TNFSF10 TNFSF12 TSLP VEGFA
Column: jop-165-e65-s001.pdf-280-LIFr

Genes (36): ADA ARTN AXIN1 BDNF CASP8 CCL11 CCL19 CCL20 CCL23 CCL25 CCL28 CCL3 CCL4 CD244 CD40 CD5 CD6 CDCP1 CSF1 CST5 CX3CL1 CXCL1 CXCL10 CXCL11 CXCL5 CXCL6 CXCL9 DNER FGF19 FGF21 FGF23 FGF5 GDNF HGF IL10 S100A12
Column: jop-165-e65-s001.pdf-281-Unnamed_0

Genes (36): CCL2 CCL7 CD274 CXCL8 IL10RB IL12B IL13 IL15RA IL17A IL17C IL18 IL18R1 IL2 IL20 IL20RA IL22RA1 IL24 IL2RB IL33 IL4 IL5 IL6 IL7 KITLG LIF LTA MMP1 MMP10 NRTN OSM SIRT2 SLAMF1 SULT1A1 TNF TNFRSF11B TNFRSF9
Column: jop-165-e65-s001.pdf-282-IL10RA

Genes (5): TNFSF10 TNFSF11 TNFSF12 TSLP VEGFA
Column: jop-165-e65-s001.pdf-283-TNFSF14

Genes (32): ADA ARTN AXIN1 BDNF CASP8 CCL11 CCL19 CCL20 CCL23 CCL25 CCL28 CCL3 CCL4 CD244 CD40 CD5 CD6 CDCP1 CSF1 CST5 CX3CL1 CXCL1 CXCL10 CXCL11 CXCL5 CXCL6 CXCL9 DNER FGF19 FGF21 FGF23 FGF5
Column: jop-165-e65-s001.pdf-284-Gene

Genes (37): CCL2 CCL7 CD274 CXCL8 GDNF HGF IL10 IL10RA IL10RB IL12B IL13 IL15RA IL17A IL17C IL18 IL18R1 IL2 IL20 IL20RA IL22RA1 IL24 IL2RB IL33 IL4 IL5 IL6 IL7 KITLG LIF MMP1 MMP10 NRTN OSM SIRT2 SLAMF1 SULT1A1 TNFRSF11B
Column: jop-165-e65-s001.pdf-285-Flt3L

Genes (6): LTA TNF TNFSF10 TNFSF12 TSLP VEGFA
Column: jop-165-e65-s001.pdf-286-TGFa

Genes (30): ADA AXIN1 CCL11 CCL19 CCL20 CCL23 CCL25 CCL28 CCL3 CCL4 CD244 CD40 CD5 CD6 CDCP1 CSF1 CST5 CX3CL1 CXCL1 CXCL10 CXCL11 CXCL5 CXCL6 CXCL9 DNER FGF19 GDNF HGF NGF S100A12
Column: jop-165-e65-s001.pdf-287-Unnamed_0

Genes (18): CD40 CD5 CD6 CDCP1 CSF1 CST5 CX3CL1 CXCL1 CXCL10 CXCL11 CXCL5 CXCL6 CXCL9 DNER FGF19 GDNF HGF S100A12
Column: jop-165-e65-s001.pdf-288-CD244

Genes (32): CCL13 CCL2 CCL7 CCL8 CD274 CXCL8 IL10 IL10RB IL12B IL17A IL17C IL18 IL5 IL6 IL7 KITLG LIFR LTA MMP10 NTF3 OSM SIRT2 SLAMF1 SULT1A1 TGFA TNFRSF11B TNFRSF9 TNFSF10 TNFSF11 TNFSF12 TNFSF14 VEGFA
Column: jop-165-e65-s001.pdf-289-IL-10RA

Genes (26): CCL13 CCL2 CCL7 CCL8 CD274 CXCL8 IL10 IL18 IL5 IL6 IL7 KITLG LIFR LTA MMP10 NTF3 OSM SIRT2 SLAMF1 SULT1A1 TGFA TNFRSF11B TNFRSF9 TNFSF10 TNFSF11 TNFSF14
Column: jop-165-e65-s001.pdf-290-IL-18R1

Genes (32): ADA CCL11 CCL19 CCL20 CCL23 CCL25 CCL28 CCL3 CCL4 CD244 CD40 CD5 CDCP1 CSF1 CST5 CX3CL1 CXCL1 CXCL10 CXCL11 CXCL5 CXCL6 CXCL8 CXCL9 DNER FGF19 HGF IL10RB IL12B IL18 IL6 IL7 NGF
Column: jop-165-e65-s001.pdf-291-Unnamed_0

Genes (35): ADA CCL11 CCL19 CCL2 CCL20 CCL23 CCL25 CCL28 CCL3 CCL4 CCL8 CD244 CD40 CD5 CDCP1 CSF1 CST5 CX3CL1 CXCL1 CXCL10 CXCL11 CXCL5 CXCL6 CXCL8 CXCL9 DNER FGF19 HGF IL10RB IL12B IL18 IL6 IL7 LIFR NGF
Column: jop-165-e65-s001.pdf-292-4E-BP1

Genes (12): CD274 KITLG LTA MMP10 SIRT2 TGFA TNFRSF11B TNFRSF9 TNFSF10 TNFSF12 TNFSF14 VEGFA
Column: jop-165-e65-s001.pdf-293-MMP-1

Paper: PMC11190896
